Paper: PMC12534381
Gene lists read by software from the paper's tables and supplementary files (Rummagene). Names were converted to human gene symbols, whatever the organism studied; row order is not kept.

Column: 41467_2025_64288_MOESM4_ESM.xlsx-Data_S1-Supplementary_Data_1_85_genes_with_candidate_inactivating_mutations_in_cetaceans
Genes (85): GLOD5 TTN CTRL OXER1 ZSCAN32 KRT24 F12 GARIN5B PTGR1 TGM7 NPFFR1 TAS1R2 PLAAT5 WDR38 SLC4A9 TAS2R60 MLKL DGAT2L6 DCDC2B AKNAD1 SPMAP2 ALOX15 SCNN1D TREX2 NR1I2 CARD6 RAB11FIP5 NPSR1 FAM170B RIPK3 KNSTRN DNAH11 NLRP6 MAPK15 IL31RA MAP3K15 TP53I3 ATP13A5 PKD2L1 NAA11 MOAP1 PTX4 TEX13D SERPINA3 CTBS SERINC4 C16orf96 GLTPD2 MOGAT3 ENTPD2 POLM REELD1 UPK3BL2 CLEC20A MLNR CPO SLC25A41 MRGPRX2 ADRB3 OBSCN ELOVL3 CATSPERT GALR2 BDH1 THAP10 CARD14 MAGEF1 RXFP3 NKAPL B3GNT6 NEU2 CAPN8 SPMIP5 ATG9B CCDC190 SERPINA4 DAND5 KCNMB3 SHISAL2A TRPM5 ADAM7 CEP295NL B3GNT3 GGT6 COL28A1
